Paper: PMC12721125 (part 51 of 164)
Source: Rummagene, which extracts columns of genes from supplementary tables. Genes are given as human symbols even where the study used another organism, and not in the table's order.

Column: peerj-13-20467-s006.xlsx-c5_go_v2023_2_Hs_symbols-Unnamed_124
Genes (1285): BAG3, P4HB, DHDDS, ERBB4, WDR54, MAP3K3, IFNLR1, GP1BA, COX18, LRRK1, SCNN1G, DMTN, SYT13, RAPGEF2, TPST1, NDUFAF7, CIDEC, LHPP, AURKB, TPCN2, MELTF, HEXA, NAV2, IVD, MUC21, CLCF1, CASP3, NEURL1, HOXA5, CDKN1A, PLP1, CPNE3, SLC15A1, UMOD, COL9A3, PDCD10, TBXA2R, PRKG1, TTLL4, PRKN, RAP1B, MC3R, TTLL6, CDC16, TRIP13, PGR, MTMR1, MAP1S, ATAT1, F2RL1, RBMXL2, FZD9, CD83, VAMP1, PLK1, NLRC5, TUBB2B, PBRM1, HAPLN4, ATP6V1C1, BST1, SNX32, CARM1, HOXA13, MUL1, DTX3L, OPN1MW3, STX16, RHO, MYO7A, UGGT1, WNT5A, CACNG8, BMPR2, KDM2B, FOXH1, GABBR1, PTPN6, DYNLT2B, SLC32A1, CDKN3, VPS33A, GSG1L, HCLS1, EIF6, AGAP2, EP400, SCPEP1, PIWIL1, PM20D1, ORM1, TMEM106A, USP9X, MSH6, CLEC7A, RPGRIP1L, OR2B2, MED4, DENND11, SUMO1, CALB1, F2, CCL2, NODAL, ZFP36L2, MUC4, CTSF, DLAT, SDHAF2, PLAC8, BEST1, CSDE1, ATP8B1, BCL2L11, C3AR1, SLC4A1, DBNL, NFKB1, SLC20A2, CAB39, CPLX2, TREM2, UCN3, KCNH1, ENPP1, SLC6A5, ITGB6, CTSK, BCHE, NOS3, CDC6, FUT1, MARK4, PCK2, CD180, PPIL3, ADSL, HLA-DRB3, CRYAA, SFRP1, PEMT, ITSN2, MEX3C, SLC26A4, OR1Q1, PIGC, JRK, BTG1, CLCN1, ZAP70, PTGDR, SERPINI1, ISL1, ICAM1, C6orf89, ATP6V0C, CFAP44, ATP13A2, STK3, CROT, DNAH8, FFAR2, EML2, ERLIN2, SPC24, CNOT2, CHRNA2, RACK1, MDFI, SETD4, FOS, PTCH1, NAB2, QTRT2, HORMAD1, FGL2, GPS2, CAPG, CHD1L, NAA60, SEMA6D, CYP2E1, KIF16B, KLK6, SAXO4, SRPX2, DAB2IP, HSPA5, CCR6, HSPA8, PDPN, SEMA4A, SESTD1, GCNT3, MAPK9, IL13, PGAM2, CD86, UQCRFS1, ATP6V1F, DGKZ, RETN, PTPRN2, CR1, CD6, GSTO1, MARCHF7, CRYL1, FOXP1, ROCK1, SMG5, HYAL2, BLOC1S6, CNR1, IL40, LCE1B, CCR2, TCAF2, BHLHE23, HIPK1, CLSPN, NLGN2, PKM, CNOT12, C9orf78, TXNDC17, CLTA, ZMPSTE24, COL4A3, NDUFA7, LRP6, GCG, CDH24, TRPV4, SLC29A1, F2RL3, STIM1, LATS1, CAPZA3, RNF38, SH3BP1, PICALM, CHP2, PCID2, CSNK1G1, MYCL, GRIA3, PPP1R3D, KDM4D, SLF1, PARP3, NUPR1, NME8, RPTOR, CORO1B, MEGF8, EFNB2, MECP2, GRIN1, NOSIP, IFNB1, GCSAML, FER, PIK3CB, CATSPERB, TIMM10, ZC3H11B, EDN2, ETV2, MYO10, ASAP1, PTPRM, TP53INP1, FCHSD2, ITGA4, CCN3, DDIT3, PCDHB5, EXT2, MIP, RTCA, GIP, GALNT9, SETD2, RAD51C, CD3E, USP50, RTN4, KCNJ3, CCL26, SLC5A4, INPP5D, ARHGAP44, ETFBKMT, RAN, PPP2R5A, DRD2, MARVELD2, SLC35D3, SPN, DYNC2I1, ATP13A1, PAEP, USP7, RALGAPA1, H2BC21, HELLS, PDE4B, KLHL21, CAV2, KCTD13, TRMT10B, HPRT1, PFN3, LAMC2, NDUFS1, PIK3R2, DZIP3, UGT1A10, BCL3, SPOCK2, PSRC1, STX7, ASCC3, EIF3L, DUXA, CEP250, TNFRSF11A, CUL4A, MFSD8, HOXA10, GABRA5, KMO, MORC2, SYN1, RAB27A, CCND2, GTPBP2, IL7, BANK1, DRAP1, G6PD, SORL1, NEDD9, BID, MEIOB, PDX1, PEX7, BCL10, SPP1, IFNK, CHCHD7, SNAI2, KYAT1, SOX8, SIK3, NT5E, FOSL1, IFIT2, FEZF1, RAG2, SLC26A9, FOXP3, ITGAL, CYP1B1, S1PR1, IMMP1L, TAF12, KAT8, FMR1, MAP10, NRN1, LRP8, MCM4, FYN, ATP6V0D1, GPR132, LETM1, CST5, DCTN2, TP53BP1, HNRNPLL, EPHB1, EFNA2, DCAF12, NPNT, EMD, GPLD1, FURIN, HDAC5, TTN, PTPRS, OR14C36, PTPRK, FHL3, STYK1, MOG, TSC2, GNAO1, SAP30L, SIX2, CATSPER3, CERKL, STAT1, CD40LG, SLC9A5, CCL15, RHOA, NR1H4, COMP, ERCC2, EP300, IL10, TJP3, CYLD, PPEF2, RAC1, PLA2G3, LGALS9, LIN28A, HAUS2, KCNJ11, NPTN, RPL35, CDC14B, INTS1, JAM2, KCNMA1, PKP4, PTEN, GABRR1, MYH2, PLD3, CRHR2, EIF2AK2, NFATC4, NDUFA2, CASP10, CACNA1S, LARP1B, PTGS2, DNMT1, B4GALT1, EFNB1, ARHGAP17, MMP15, BSG, CUL3, TPGS1, DAG1, INS, IL9, SPRR2A, NRIP2, RUVBL2, CRHR1, EZH2, UBE2V1, FBXO45, ATP6V1B1, PPARGC1A, BUD13, NTN4, GRIA1, MICA, COX7A2, CDH5, KCNE3, IL23A, RAB3IP, CLASP1, HP, RAPGEF4, CCDC88C, CTNNA3, UCK2, PFKFB1, GCDH, VWC2L, EMILIN1, ULBP1, IKBKG, TOMM70, DCBLD2, CCR5, QNG1, LATS2, KIF5A, DNAH11, CBX7, MTG2, EDNRB, KIAA1755, FZD1, WNT4, APEH, CFAP206, IL6R, GATA2, RAD50, ARIH2, LINGO2, SHANK3, CAT, GZMB, EPDR1, HSCB, RPL23, ZC3H12A, CNOT9, ARG2, NRXN1, MYO1C, GGT1, CCR4, SF3B1, WNT7A, ZBTB38, PRDX6, SLC35A4, C5AR1, CDCA2, TENT4B, COL19A1, NKX2-5, SLC4A8, CFAP69, MYO3B, P2RX5, BPGM, MYOCD, PPM1F, DCLK1, IRGM, BIK, FKBP4, GRK4, ENO4, SPRY3, ATP6V1E1, RNPS1, DLG1, CAMKK2, TYMS, SLAMF1, TANK, PPP4R2, RUFY3, NABP1, SLC38A9, DIAPH1, RITA1, KPNB1, FASN, TRIB2, CCNC, RAB10, NINJ1, TTYH2, RMI2, PRKACA, GIT2, PLAUR, KCNS3, CRHBP, FOXO1, CWC25, FCRL3, PDE8B, OPHN1, HLA-DOA, XCL1, EDN1, POLI, RFT1, SCN3B, CLEC4M, FOXO3, CDC23, PTPRC, TMEM74, GPR37L1, DUSP1, CCL3, CHI3L1, SYT7, CALM3, FOSL2, BEX1, ERCC4, DEFB130B, EPS8L2, TYW1B, IL18RAP, POLK, NT5C1B, CASP6, BMP4, MED25, KIR2DS5, ARRB2, CTTN, UGCG, SLC2A10, PRMT5, IL1A, CD274, F2R, SLC9A3, VEGFA, METTL24, EXD1, MAP1B, CAMK1D, DNM1, TMF1, FLRT3, ERCC1, CACTIN, NRN1L, PPFIA3, CD24, RPS19, RGMB, CDX4, FGFR1, KRT18, RIMS2, C12orf43, ALDOB, ELANE, HEXIM2, SAC3D1, FGD1, NACA2, APOBEC3F, PRKDC, MADD, EXTL1, RNF213, SUPT6H, CLASP2, KASH5, GPCPD1, GDF2, SLC16A14, DHX32, MBL2, MRPL43, CENPT, KIDINS220, BDKRB2, MTOR, GPR68, CLCN3, HLA-E, FA2H, KCNQ1, CNOT7, TANC1, PLAAT4, ATP6AP2, NR1H2, IFNW1, MBD3L5, ARFGEF1, CYP4F12, ITGB3BP, NFATC3, KXD1, RANGRF, CYP26B1, ENTPD6, OSBP, MYO5A, MKKS, HJV, VAPA, ATP6V0E1, TBXAS1, NOS2, MAPK14, SRPK2, MTMR3, CLPB, HSP90AA1, ZFPM1, RGN, CDC42, WNT10B, TOPBP1, LIMS1, SHROOM2, PPP1R10, CLNS1A, SLC9A1, TNIP2, MAN1A1, MAN1B1, PTH, IL6, STK4, TOMM7, KAT2A, ASPA, PTTG1, MAP2, ATG4D, ATP7A, CALCB, ENDOU, SCN1B, INO80, DNAJC15, CHST10, SLC5A3, EREG, GUCY2F, CACNA1D, NOL3, ILRUN, KLHL10, SPACA3, MAPRE2, CYP19A1, PAAF1, ATP4A, PXMP2, ELSPBP1, DPYS, CHKB, TGFB1I1, CDS1, MTHFD1, GSK3B, SYTL4, GRIA4, TSPY8, ITGB3, CCHCR1, BMP7, TBC1D5, KAT2B, CPHXL2, PRNP, STX10, MEAF6, CHRNB4, CDKN1B, CALHM3, ATF2, MCM3, CLDN5, DUSP3, PTHLH, PMF1, HOXC11, ZNF800, PM20D2, RACGAP1, SLC25A5, CHD1, CYB561A3, ATP5MF, SNX16, TNFSF11, UBE2N, IL6ST, PROX1, NCR1, ATP6V1G3, NSG1, NMB, CPLANE2, CXCL11, PKD2L1, IGFBP1, RAB8A, ARHGEF15, NEBL, GPATCH11, UGT2B28, CCNA1, SRC, OSBPL5, GYPA, VTN, SEC61B, HECW1, DNAAF4, TGFB1, KLKB1, NEK6, PSENEN, KRTAP19-4, HLA-DRB1, SLC16A1, BRSK2, STAT2, PPARG, FLOT1, PCDHGB1, SMTNL1, ZDHHC20, HEY2, TERF1, TPR, FLNA, CLDN4, ATP1A2, NSMCE4A, NDUFB10, CAV1, BMP8A, MGST3, EIF2A, CHRNB3, PI16, NF1, COL6A2, HHLA2, CNTN1, HMGCL, SLC22A8, CRYGD, CYRIA, JAK2, FBXW7, CD28, CDKN2AIP, CCL5, SLC5A2, MTCH2, BIRC2, EPHA7, PIDD1, KDM5C, MYCBP2, ATP1A1, GDNF, CACNA1C, KIAA0319, SLC17A8, HTD2, RPL7A, STOML2, ARNT, PEX6, XBP1, ID4, NBDY, TCTN1, PRR7, SLC18B1, INSIG2, PF4, AZIN2, KPNA5, ZNF598, INAVA, ULBP2, PAK2, SIAH3, SYNE1, DNAJA1, CD244, AUNIP, SELENOT, ITGB1BP1, FUT9, DUSP5, NEUROD1, BORCS7, SGPP2, CRKL, SPTBN1, ZDHHC2, NOP58, ZPR1, DNMT3A, LRP2, OR1D4, SOST, TARS2, SLC60A2, IL1RN, NOP9, EARS2, CD8A, SEH1L, GCNT1, RPUSD3, TLE3, TAB1, MYOZ1, BICRA, IQGAP1, UQCRQ, GPR21, XRN1, TNFSF10, TENT5B, USP17L11, LY9, RAB37, LEP, NAP1L4, FLACC1, BIN1, HECTD1, ESR1, NDC80, NDUFS3, MLXIPL, CLIC1, NDST4, USE1, THBS1, HOMER3, GLI1, PAM16, DIP2A, GAR1, VAMP7, UBA5, SMYD3, DRD5, GPNMB, RFC2, KIT, EIF3K, GRIK1, ARHGDIA, ARL4D, SRD5A1, RFPL3, CDC20B, EPC2, IGF1R, CDC42SE2, HIP1R, KIFC1, RBM5, P3H2, DVL2, VPS72, YY1, SERPINE2, SPEF1, TNFAIP3, LDLRAP1, CEACAM1, CHRNA7, WNT11, INPP5J, SIRT1, SCAP, CAPN6, LRP5, SPTBN5, UTS2, SLC5A12, TEX12, ZIC3, SLC9A6, PLAU, PPP1R9B, CPA6, ATG5, PLCG2, PCSK9, CTNND2, RAB40C, SMARCA2, TMLHE, DFFA, FREM2, PROM1, YTHDF2, C2CD5, CCL7, SYT11, TAP1, TAOK1, CHST11, GATAD2A, LDLR, E2F1, CDKN2A, MACF1, CDK16, TCF7L2, REP15, IL1B, HEYL, C14orf39, TNKS, NFATC2, KCNE2, UGT3A1, CD55, OAZ1, NQO1, POTEF, CCL21, RFC1, NPR3, PKN2, CDK20, GNB1, DNAJC27, CCDC57, CXCR4, RMP64, IL2, EBI3, DND1, PIGA, DMAC1, EVL, MAP2K1, PLXNA2, NPSR1, B3GNT2, TMC8, OPA1, SMAD2, B4GALNT1, MEAK7, RAF1, DHX37, UBE2K, ZC3H12D, IGF2, FERMT2, HFE, ATP11B, OXER1, RAE1, ERP44, IL23R, GJC1, ITGAV, MVP, SLC6A13, CTNNA1, KCTD14, SLC43A2, SDHB, MMP10, H6PD, MBTPS2, ZBTB7B, BARHL2, SEMA6C, SCGB1A1, NMUR2, HSPD1, CUBN, FGF1, LILRA5, TNFSF18, C9orf72, DHRSX, ELOVL3, ERLEC1, SOCS5, H2BC11, RPL26, CEND1, BTRC, CNOT6, WDTC1, NRDC, SCN4A, DEPTOR, XRCC6, FRK, DMAP1, TMEM170A, BMX, HBEGF, DAZL, ERCC8, SEL1L, PAFAH1B1, MTCL1, ALG11, CFAP126, FRMPD1, CDKL5, DHX9, TSPAN32, MEF2C, SMUG1, FBXO11, SMARCE1, NEFH, RBPJ, PPP3CA, SOCS7, LARGE1, SOX18, HSD17B4, CRYGA, CPEB4, MTUS1, SLC16A3, DPP6, NOTCH1, CD8B, CCDC66, CD44, SSTR3, TERF2IP, SIX3, STXBP4, SYNE2, NPTX1, SLC31A2, IRX3, MAP1LC3B2, RAB27B, BST2, LSM14A, MAP4, GFAP, CDY1B, JPH1, RBP4, CHMP6, POU4F2, S100A9, SUCNR1, PLCG1, FGF13, CAMK2B, NSUN4, CCAR1, KDELR2, CBY1, B4GALT5, GPC4, MAGOH, AFG1L, CD81, SRI, SULF2, APOC3, CUL9, TLR1, FUT6, TLR4, WDR77, NCK2, MYH6, PTPN14, KCNJ8, HGS, NLRP3, EIF4ENIF1, CAMLG, MCL1, AKR1B10, CHMP4B, TLR3, LILRB4, FGF2, ELF4, SLC22A14, B4GALNT2, STN1, G3BP2, TCERG1, HHEX, CACNB2, GAD2, CDK15, DNAH17, RAB4A, PYM1, VAMP2, USP51, ERP29, RNF126, PRAP1, REN, RET, NUP43, CCDC186, EMX1, CAPRIN2, CHN1, PHLPP1, RYR2, NR1D2, YEATS4, NSUN6, CHERP, DPP4, SDCBP, PFN1, GLRA1, BPIFB4, AVPR1B, HYAL3, SLC5A1, NTHL1, TSEN2, TNF, HGF, MED16, CCN1, SLC25A6, PHF23, CNKSR3, VAV1, MAPK8IP3, CLIC4, NT5C3B, IL17A, SEMA3C, LTAP1, YTHDF1, IGF1, SLC23A1, DUS2, CHMP4C, CTNNB1, HLA-F, CFLAR, BDNF, PDE3A, GEMIN4, PSEN1, UBE2C, BMP2, PDGFC, NPAS4, RELN, RGMA, SLC5A5, GPR62, CLEC12B, PKDREJ, STARD5, CXCL9, FBXW8, SCN5A, ERBIN, GBP1, UFL1, NTRK2, CDH17, PECAM1, IPMK, SOS1, P2RX4, CPS1, RDH13, DDX3X, PNPLA6, SH3TC2, GSX2, GSTP1, SCAPER, RBPMS2, KANK3, GHSR, SERPINC1, TBC1D32, SLC7A11, ROBO2, SPNS2, CLCNKA, CA11, ZCCHC3, JUN, MIGA1, PTH1R, GCNT2, SOX9, HAUS8, GHRHR, LTB

Column: peerj-13-20467-s006.xlsx-c5_go_v2023_2_Hs_symbols-Unnamed_125
Genes (1265): IPPK, KCTD17, ETFA, CLU, CFAP43, F3, ATP9A, UGT8, SLIT2, MYOZ2, NEUROD2, B4GALT5, NOD1, KCTD15, FBXO15, P2RX1, CTPS1, CDK16, PKP4, VTN, AVPR1A, ZFP36L1, PTX3, SLC16A2, MAP1LC3C, CSNK2A2, NEK2, UBE2E2, H4C1, CHRNA3, UBE2B, RAC2, NF2, PRMT1, NPPA, FGFR4, GNG2, TLR2, RBBP4, PTPN23, ROCK2, KANSL1, CACNA2D1, LIMK2, SIX3, SALL1, SLC10A1, XCL1, EIF3M, GSG1L, PIWIL2, ATP6V0A1, TRAPPC2, FTL, IL1B, GALR1, MCF2, SMC1A, KDR, GAA, MYC, CYP26B1, EDEM2, DLG3, NCR3, ATP5MG, CCNK, HACE1, ZNF675, PRKCA, SLC22A12, PXDN, XBP1, CCL3, GNMT, HIPK2, USP8, WNT10A, FMR1, GRIN1, PIK3CA, CDADC1, STK4, CCR3, PLG, SYT15, PCNA, VPS33B, TNP1, PPIA, JAK2, APOC4, PCSK9, TIRAP, NBEAL2, RAG2, LRRC26, CASP7, IRGM, MTMR14, RPTOR, VAMP8, OPN1SW, CST7, STAT1, GABRR2, BFAR, MAPK9, FXR1, SOX11, CD70, EXOC3L1, LPIN1, SSTR4, LILRB1, KDELR3, KPNA6, ATP6V0D1, ERMAP, ZDHHC1, TXNDC2, SEMA4C, CIB2, TXN, GLIS1, DBN1, H2BC26, RBBP8, SERPIND1, ITGB7, CLOCK, CLCA4, FZD2, MRPL44, CYTL1, TLR9, JPH2, SCAP, FOSB, IL1RAP, PDGFD, KCNA1, KCNJ8, EMP2, GFRAL, MAP3K20, NNMT, ULBP2, CXCR5, FKBP1B, RAD51, MTF2, BHLHA15, GCNT4, CDKN2AIP, SLC5A6, SLC4A4, RANBP17, GPT, CCDC124, PTPN11, STX12, SLC5A9, MESP1, ITPR1, PABPC1, ATG7, PI4K2A, ESR1, SHTN1, EP300, OR2B3, TLR6, SLC25A51, AVPR2, MYH10, PLK1, GLRA1, COX7A2L, KANK1, ZMPSTE24, CTTN, NSMCE1, TAOK2, TAF10, TP63, SYN2, SERP1, MAP1B, TPPP2, ERLIN1, RPS2, STXBP2, DYRK1A, TREM2, SIRT6, MINK1, LRRK2, BUD23, CALB2, FOXF1, KAT2B, CYP4F2, CREB3, KCNMB1, PLA2G10, NOTCH2, SWAP70, CTBP1, STN1, SLC9A7, RBMXL3, SLC6A6, PPP3CB, PTPRD, DTNBP1, HOXA13, TSPO, CDKN1B, ATP6V1G1, PPARGC1B, PRPH2, LTBR, CDH18, TMEM259, DAW1, KCNJ9, CTU1, POFUT4, FFAR1, YPEL5, ENDOV, IVL, CABS1, LCK, MIGA2, HMCES, NMUR2, TNF, KANK4, FEZF2, SREBF1, RPS15, ARL6IP1, CNR2, KLHL25, BLTP1, CRIP1, H1-1, MAP4, BTG1, HMGCLL1, CA10, IGF1, EPHA2, DEDD2, MEIOC, ULK4, UBQLN1, CDC23, EFNB3, UGT2B7, FPR2, EPC1, GCFC2, SHPRH, HOXA9, ATP6V1E2, CLCNKB, ERCC2, GP1BB, ERCC1, HDAC6, SASS6, NRG1, EFNA3, STK39, RB1, SEMA3A, FGD2, PTGIS, CXCR1, TCTN2, TANGO2, DAGLA, PLA2G3, ERC1, KIF17, BCHE, NDUFA3, IGF2, STX11, BPIFB6, FER, ERO1A, INPP5K, ATF4, TBX1, APOBEC3G, GIP, TMEM43, SLC5A5, IHH, EIF2AK1, PALS1, SEMA4D, STMN2, TLE5, CYP7B1, HEXB, RNF185, HOXA11, PAQR3, DCTN1, CFAP73, SOX9, LRRC17, SNAI1, CDKN2D, MYH3, CDC37, KDM6B, ZBTB1, KAT2A, DNAJB1, SDK1, MDM2, F2RL1, GEMIN5, NOD2, HLA-DRB1, ASPM, ZDHHC20, CGNL1, DIP2B, CASP3, NEUROG1, WNT9B, PIAS1, SUSD4, BICRA, C1QA, EPS15, CA12, MTOR, CPNE6, PSMB11, RPGR, SLAMF6, EPHA4, IFNL1, BNIP2, CALD1, PPID, RIDA, BEND6, SLC15A2, AURKC, ROCK1, WTAP, IRF5, ARL5A, DDB1, SLC1A1, CNOT6L, PGRMC2, ZC3H3, RFC2, HBEGF, NPTX1, CXCL12, ELK1, NHLRC1, NRN1L, KCNN4, TNNC1, NT5C3A, RTN4R, YWHAB, EGR2, LIF, UGT1A3, PXN, NKX3-2, CDC25A, CALHM4, CAPRIN1, TTYH3, MCM5, IFI16, KLHL12, RUFY1, DMAC2, NOP9, SERPINF1, GBP2, POLK, RHOBTB3, CACNA1D, CDKN2B, DSC2, WNT1, CYFIP1, FZD10, SMAD3, CDY2A, KCNA5, CCBE1, RPL37, ISG15, SYK, TREM1, INS, TCP1, NUDT1, BORCS8, IL7R, CALCR, MOS, RABL2B, PPP4R3B, TARDBP, CDC20, BST2, SNX2, PIGF, DMBX1, BUD31, MYOC, FLNA, PDLIM4, CLEC7A, MED1, EDNRA, POU4F3, NEFL, GPR15LG, CDS2, AUP1, CDH26, DDR1, HCAR2, ATP6V0E2, NODAL, RFPL4A, PXMP4, SLC37A1, BLID, MAGOHB, CLCN3, CSNK1G2, RTCB, CUL4A, OPRM1, CPS1, SYT2, RPUSD4, NEUROD1, CUX2, EMX2, PPP1R3E, CYP27B1, KIFC2, NUP85, CYB5R1, TFRC, ELOVL4, NDUFS4, CD36, RLBP1, FAM20C, ROBO3, NPY, ITGB3, C9orf78, CRY1, SQSTM1, TAF13, SLC35A5, HDAC1, XIRP2, CHRNA7, BANF1, NFIA, SFRP1, FIRRM, OR1S1, LOXL3, SIRT1, DUSP6, DUSP10, B4GALT1, NR1I2, SLC26A5, KCNE3, PTPA, VAV3, ATIC, CLEC6A, PYCARD, DIDO1, CPSF4, DRD1, PPP3CA, PRKD1, TTK, SFTPA1, F7, ALG12, NSG2, CTSH, ITGA5, OGT, EFL1, ITGA2, PDXP, KCNE4, HPGD, CPE, DVL3, WNT2, CD274, PDE3A, PAXIP1, GABRB1, MEGF11, KDM1A, SLC36A1, ZDHHC21, PLAAT5, SEMA3C, CASP1, CIDEB, SUMO1, IDO1, MTREX, MCRS1, MLST8, AGK, PAFAH1B1, MED12, UGGT2, GNAQ, NR5A2, NOS3, PHACTR1, TNFSF15, UCKL1, RPL7L1, GPSM3, CDCA5, TF, PFKFB2, SLC9A6, HSPA1L, PRRT1, SLC4A9, MAMLD1, WDPCP, ARK2C, MICA, ETFDH, FRY, CACNG7, CHRNB4, CHRD, ZFYVE28, CA2, CRP, DMTN, GSN, STIM1, SYT9, SPRY4, PAPSS1, RHOA, DRAM2, RNASE2, TNFSF11, SPC25, KMT5B, LATS1, CHD2, SLC30A9, CCL19, CCKAR, CD200, MYO3A, SEMA6D, STYX, HLA-G, CHD1L, DIAPH1, FADD, HLA-A, CLIC2, PTPRC, CIART, TRIB3, IMMP2L, HSPA9, PRKCE, SRSF6, STX1B, NDUFS2, XRN2, BIK, PLEKHF1, FGFR2, PPP2R5B, TSEN34, PIK3R3, CHUK, ICAM1, CD276, LOX, CD6, KCNJ4, LATS2, KHDRBS1, TYR, PIP5K1C, LAMP1, NOVA1, IFT80, MAP7, H2AC25, CNTLN, CDK5, TMOD1, GRIN2A, SLC23A2, BAX, CEACAM1, SHANK1, VHL, DALRD3, SAP130, GATA4, VWA2, HMGB2, JPH1, IRAK4, BIN1, CTC1, HLX, GABRA1, SLMAP, COIL, PROC, SLC25A10, RAP1GAP, PLN, MTMR4, CLTC, ULBP3, CAV1, CCR5, CSNK1D, EIF2AK3, MFSD2A, GNB3, GABRA6, SPTA1, UGT3A2, INSR, IL1A, GDF15, ADSS1, MARVELD3, SDR16C5, PTK2, TUBB1, NCKAP1, MYOT, DRD2, MATR3, NUMA1, LARS1, ASAP2, PRDX3, PSMD9, DUXB, SESN1, CATSPERD, BPI, WDR38, RPS13, LIMK1, CATSPER4, HAX1, GTF2B, GRIK2, EMILIN2, CENATAC, SORT1, CHRND, PTPN18, HPN, NQO1, SIRT3, NGRN, CCND1, BCR, HIP1R, CLCN2, C2, MFF, DHFR, PLK2, LONP1, RNF168, PDCL3, ARHGEF17, CHST12, MEGF10, ZEB1, TLE4, FOXI1, SLC24A4, CETN3, CHRNA10, CEP290, RFLNB, DCC, NUFIP2, IL27, SERPINE2, RGS4, CELA1, ONECUT1, MOGAT1, BMP5, MAP3K7, CAMK1, CAV2, CD247, NLRP4, HMGB1, SLC8A2, IFNE, GATAD2B, DBR1, ZNF622, DNAJC19, FUT7, ATP1A2, SEMA4B, TERF1, RAB4B, LAYN, OAZ2, PSG9, TOB2, ATP2A3, TEK, SPACA4, TNKS2, CCM2L, CTSG, DYNLT4, P3H3, MORN4, PRICKLE1, BMPER, DFFB, SLC7A5, SPTLC1, EZR, PTCH1, CNOT6, FES, SPDYA, SCRIB, TTC4, GADD45A, PRKAR1A, CDH6, RNF216, CCNA2, CYP1A2, TP53BP1, NANP, TPX2, DNAH5, SLC25A17, PROS1, BCL6, ZNF683, GTPBP3, TEX15, SLC51B, ATP1A3, RAP2A, CANX, TAFAZZIN, EDN3, SRF, CCNB1, GPD1, P2RX7, CR1L, FOXB1, CDK19, KLF15, PRKCD, MYO7A, CASP2, GABBR1, SLC27A4, HSPA8, CASP8, S1PR2, HOOK1, RAB31, MLKL, TSC1, CAPN10, NCOA1, SLF2, BIRC5, CHDH, PDX1, DNAI1, SLC26A11, BMP3, C5, ECE1, PDCD10, SMARCA4, PDE4D, RND2, PASK, CCL24, GHRL, PPARGC1A, HMGN2, DUSP19, METTL25, BTRC, NAGLU, CCN2, RGCC, APIP, HMOX2, MUS81, FGD4, EXT1, FOXC1, WDR47, C1GALT1, ERRFI1, CRYGB, SNX4, TPST2, DCLRE1C, EFNB2, CCND3, MTFR1, MYL2, NKX2-5, HNRNPM, OGDH, CDC42EP1, SNX3, CD2AP, BCL11A, CENPV, HDAC9, IL18, NFIB, SMG6, TAOK3, CC2D1A, RYK, NDUFB11, TTBK2, ARHGAP25, CNTN2, INPP5E, MYH7, RALGAPA2, CCL20, CLDN11, UTS2B, NCOA2, CFAP141, CCL8, MAN1C1, SMAD2, TP53, IL2, SOS1, RAD23A, SLC22A16, DHX33, RARB, HRAS, RFC3, CENPF, EGFR, TPCN1, FOXP1, USP6, CD3G, KHDC3L, OR1D5, BTBD3, RAB11A, MAD2L2, WNT5A, SIX4, ATP13A2, TYK2, RBM22, ELAC2, SLC43A3, KLRC2, CNOT1, CSN2, RNF138, THBS1, DLD, COLQ, POM121C, SLC5A3, CLIC5, INPP5F, CAMK2B, PINK1, RPL35A, HAUS3, MILR1, GCK, F2RL3, PRELID1, B4GALT6, COL8A1, PNMT, COPRS, PLA2G4D, GCSH, LINGO4, ALDOC, HSD17B12, RDH14, TYW3, RWDD3, TGFB2, IL21, KIF5B, PRR7, H2BC12, NASP, LSM2, BCL2L11, TRMT10C, WAS, SOSTDC1, HSPE1, BTG2, CDH1, FGR, SRI, PNPLA7, HSP90AB1, SLC38A9, TLR4, ZRANB3, KRTAP19-5, FKBP1A, TEFM, GAL3ST1, DTX3L, GPLD1, SEC61G, CRYAB, HAVCR1, SYNJ1, SFRP2, UNC13A, PPP1CA, CDY1, DHRSX, LDLRAP1, MAP1S, ATP7A, TPO, CTSC, ESRP2, BPNT1, VAPB, POC1A, KNG1, GPBAR1, IFNG, SLC19A1, HAP1, GNA11, REST, TNFRSF12A, DNAH2, MYADM, ASPH, HDAC5, SCN2B, GPX1, GABARAP, AFG3L2, ARV1, TREX1, RPH3AL, P2RX6, KIR3DL1, ATP6V1H, NHERF1, PPARA, SNCA, HLA-DOB, FFAR3, PFDN2, PLK3, FBXO7, KLHL42, PIK3C2A, DRD4, PIGB, ATP6V0D2, NRP1, PLD4, NRARP, ENTR1, COL6A3, KPNA2, EEF1A1, USO1, STAT3, HHEX, DHX36, ATP1A1, DCAF13, CES1, RARS1, CLEC12B, CACUL1, DNAI3, DAPK2, CALB1, FERMT1, EIF4A2, DNM1L, LCE1C, PLEK, FHL5, CRYL1, NFATC4, SIRT4, INTS10, CCDC88A, STOX1, LRP5, KYAT3, RANGRF, CAPG, CD84, ATP6V1B2, ENOSF1, GRIA4, MUC5AC, USP17L12, IL7, CSTA, SCIN, PCDHB6, NIBAN2, GJC2, WFS1, IGFBP2, MYO15A, NRXN2, CTSL, NDUFA1, MCM4, SPACA3, CFB, ZC3H12A, MMP2, SIRT2, CACNB4, CBX8, SCN5A, IL4, PAK1, LMBRD1, PF4V1, LARP4B, TENT5C, CYP2F1, RARA, DNAH9, FOXP3, RAB44, HES1, BMP6, MYO5B, ARHGDIB, MAPK1, LIN28A, HDAC2, RYR3, CYP1A1, CAMK2D, IL13RA2, BEX2, HSPA1A, TTLL6, SYNCRIP, SLC9A4, RAB5A, MED26, NABP2, TANC2, UBE2V2, DPF2, HLA-DRB4, NOS2, PLIN1, CPB1, CDO1, VAMP2, MMP11, IL23R, GNA12, EFEMP1, TBX2, EPHB2, TRPA1, FGF19, CAB39L, CLDN5, HMSD, BMP2K, IL10, CAMP, NR1H3, FAM107A, EXTL2, E2F7, NPM1, COL1A1, PHB1, MED17, VPS54, BAG4, EXOSC1, LGALS9, KMT2A, PRAP1, HIPK3, SERPINA12, FFAR4, NR1H2, CTNNA2, MYCBP2, GPR132, TRRAP, CDH4, BAALC, CAPZB, PCSK4, NT5M, SLC6A14, NPHP1, IDE, MICAL1, RPL5, CYRIB, SRD5A1, NTMT1, TRAF4, PAF1, FSCB, GIPC1, HOXC4, RGS2, DENND1A, GDF10, IDH1, CHGA, NKX2-2, FUNDC1, SEMA7A, CCSAP, CDC26, AKR1B15, SOX30, WLS, RBM3, RBMX2, CDC73, ISL1, EML3, MED6, ATG5, JAM3, P2RY10, KAT5, EPOP, CWC27, EPN1, OR14I1, SPTBN2, CLN3, CD19, PTGDS, PTK2B, PTPRJ, CLASP2, MT-CO1, TSPY9, SDHC, CAV3, TEC, KCNT1, TOPBP1, CPT2, TAP2, FRS2, MCOLN1, SPOCK3, GAB2, PIH1D1, CMA1, HIF1A, IL23A, MDC1, RAB3A, HAVCR2, COTL1, HLA-DRB3, NLRP12, NCF4, BICRAL, BLK, LBX1, ARHGEF2, GALNTL6, CXADR, SPDEF, P2RX2, TIMM44, GGT5, UBE3A, ARSB, PPIL4, ARGLU1, ATP6V1C2, DLGAP5, RERE, SLC2A2, ATP4B, GPC6, NTSR1, INSIG1, MRC1

Column: peerj-13-20467-s006.xlsx-c5_go_v2023_2_Hs_symbols-Unnamed_126
Genes (1267): HMGCS2, LMNA, CDH3, ATP7B, MPPE1, SNX4, INPP5K, GNA13, INSM1, RASSF10, GPC3, CCR6, IFI16, NLRP6, CSNK1G3, ELOVL1, CACNA1A, CSNK2A1, TBK1, NOTO, FASN, NUDT10, EN1, HLA-DPA1, RFX3, IL6, HSP90AA1, CCAR2, PARK7, PRKDC, SHOX2, EPS15, STYXL1, PDCD10, UBE2C, SLC26A6, PNPLA8, KLHL9, CPLX1, UBAC2, H2BC3, ALG13, PLB1, CTNNB1, OAZ3, S100G, FLOT1, PRKG1, WNT11, PTS, MFN2, BID, CHUK, CAVIN3, OGN, MTFR1L, WNT4, CABYR, TGFA, CDKN2C, SENP6, CNP, MYO3B, GPR32, VKORC1, TYROBP, CDC25A, DHX8, LAMP2, INSRR, CDK17, HLA-DRB1, TRIAP1, NKIRAS1, SCAP, NFIB, IL1B, LACRT, PXT1, TLR2, RAB11A, THOC1, CAV1, JAG1, RGS7BP, ERCC3, TEC, PRKCG, SCYL2, STK3, CSDE1, COL8A2, EIF2AK4, PLD6, BORCS8-MEF2B, MUC6, EXOC8, NME5, FLT3, CD22, NSD2, SGK1, CD74, TXK, RAB3B, CYP2J2, BAG6, PPP3CC, FBXO17, CA13, CYGB, KCTD2, PDGFRA, CAMK2G, MYBBP1A, DDT, DAP, KPNA4, PIP4P1, CNTNAP1, INSR, PGC, FABP5, CIB3, SPIRE1, HRG, IL18, UNC5CL, RPL36, ZIC1, SLC46A1, PCDHB7, TNFSF18, CLIC1, MYH4, VCP, CIC, PRDM16, MCC, IL34, GRIN2A, AUTS2, DNPH1, PPIP5K2, KAT2B, CFAP144, COXFA4, NUDT15, HPX, ARHGDIG, PROS1, BIN3, PEX2, NFKB1, ITGB7, CASP4, TNF, YTHDC1, ATP6V0E2, MED18, SYT17, PPARGC1B, PRKCD, ENPP4, ECD, ETFB, LPIN2, LPXN, FAXDC2, CDC23, KYNU, WDR1, WNT3, KLRF2, LST1, TAF1B, NSMCE2, DDN, NCOA3, UBE3A, NBL1, VPS13B, UBE2D3, OCRL, NECTIN1, PTGS1, LPAR3, GSPT1, MYOCD, PRKAG2, USP17L13, MEF2C, CXCR2, SDK2, RAPGEF2, COL1A2, NAGPA, ATP13A3, GABRA2, GLIS2, RPS20, SIRT1, MICB, CD1C, TCF7L2, CHMP4C, GALR2, NT5C3B, UBE2B, NSUN3, BCL11B, MOSPD2, SOX9, RNF157, CDH7, RAD51C, DNAI3, KLHL40, SLC34A1, FUT4, CAD, DHX34, GPT2, JPH3, PTGS2, PXDN, GIPR, SGK3, CTCF, TCP1, PLEK2, AKR1C1, SPTAN1, NOD2, UNC45A, TERT, CFTR, IFNW1, KHDRBS2, RORA, SYNJ2, NUS1, RAB5B, STIM2, SLC9A9, HLA-DMB, PER2, NRCAM, MECP2, GTF2H2, SEMA4C, DNAJB6, GDF11, APLP1, POLL, NTRK1, TRIO, CYP26B1, NOVA2, KRAS, KMT5C, EPGN, DCP1A, CLCNKA, CD151, PRMT8, RPL8, ZBTB7B, MPHOSPH8, MYO3A, CDC25B, LILRB1, IL10, IL26, TRUB2, VPS18, ESYT2, FEZ1, GABRB2, GNAS, NLN, RHOA, MAPKAPK2, CRB2, FGF11, PIP4K2A, CABLES1, CFAP91, BAG5, WNT3A, LGR6, P2RY8, GEMIN2, NQO1, CWF19L1, SMPD1, JPH2, ITGAM, RAD23B, ITGA6, GABRB1, BTK, NKX2-5, CDH5, CALCRL, FIZ1, C3, TMSB4X, TRPC1, EPN2, PTGER3, EIF4A3, HDAC4, EDNRA, PHB1, GFPT1, PBRM1, H2AC1, TAOK2, PRCP, CLMN, DNAI1, ZPBP2, SMAD4, BLM, MAS1, DROSHA, TARBP2, CDH2, PRTFDC1, BCS1L, FZD5, HOXA7, FBXO38, MTMR6, ATP5MGL, WT1, BEX3, PDGFB, SLC26A2, FRYL, CYP1A2, EXOC5, PHB2, GPER1, FCER1G, PAPSS2, MEF2A, CAMP, CREB1, CFD, DSC2, HSPBP1, DNA2, WNK4, IL20RB, BACC1, KIR3DS1, GRIK3, CCNB1, TSPAN8, EP300, BAD, TCP11, HCK, SRC, CEMIP2, BMP2, PCDH17, CCDC88B, SMPD4, NEO1, CTPS2, CCR4, TYMP, LYPD6, PIEZO1, CNOT9, CTSA, NKX2-6, LRRC8C, RABL3, SFRP2, LSM3, MAP3K5, TBX3, PFDN6, TAF1C, SH3GL1, TNFAIP3, PPP2R5C, DOC2B, EFNB3, TLR6, SUFU, CD38, PFKL, TCIM, NOS3, CHCHD1, CUL7, ATP12A, P2RX1, TRERF1, KIRREL1, SCN2A, CAPZB, CDH19, UQCC3, RCC2, PLA2R1, GP5, SNX5, SLC6A7, PHF20L1, PIGG, DISC1, EIF2AK2, HMGB1, PTPN22, FOXD3, MAP2K5, CLDN3, INTS11, DAAM2, ATAD5, UGT1A4, GBP3, TESPA1, HNRNPA1, UBR5, CENPF, LLGL1, PKMYT1, MCM6, BPIFA1, NPY1R, ZDHHC22, CD4, TWSG1, PIP5K1A, SNX3, KDM6B, FZD7, SIDT2, CLIC6, DENND1B, COX7B, MTMR2, DCSTAMP, CCT8, MYOZ1, MAPKBP1, RANBP2, SLC10A1, COPS2, PLEC, CHRND, LDLRAP1, PLP1, DDR2, RBBP7, ATP6V1D, CDCA8, H4C11, VSX1, PABPN1L, RFPL4AL1, GBA1, INPP5F, ELOVL5, NRP1, HCLS1, LRP2, SEC61A1, HAUS4, CENPW, ROCK2, ZFP36, SRF, VPS35, FAM53B, PRKAB1, CDC14B, RACK1, ATP1A4, CAPN2, NIPBL, TMF1, TTN, TNFRSF11A, EPRS1, RBM4, SLC1A3, LEO1, SMC3, TUBA1A, ENPP1, GEMIN6, PF4, CACNA1E, TAP2, SLC1A2, EFNA4, CLCC1, CFB, DNAJC30, PTN, WNT10B, SLC16A3, POLDIP2, VNN1, BIRC5, UVRAG, P2RX7, CUL3, NDFIP1, NFE2L3, MISFA, SLC25A52, RUNX2, CD70, FLNA, ARL5B, CTSH, HNRNPU, ULBP1, GLI2, STK38, PHF12, FZD2, H2BC12L, EFNA1, SCN3B, GIT1, ASAH1, SLC27A2, AK1, TLE5, SNX9, USP2, COMP, PRICKLE1, FURIN, NR2F2, IGF1, PTPN2, TGFB1, SAP30, CEBPG, JUP, HES5, NCALD, ATP6V0E1, STX3, SLC6A15, AVPR1B, PHOX2B, CEBPA, BDNF, CATSPER1, BICRAL, LANCL1, NR1H3, SLF1, DRD2, HVCN1, DCANP1, VAMP7, RAB10, CALR, LCMT1, CLIP3, PPP1R3F, CCL3, SIRT2, SPINT1, ZDHHC11, MAPK15, OR1S2, FABP4, PLK4, CCNE1, FERMT1, RIT2, DLC1, BLTP3B, NACC2, PRKAR2A, MEIS3, PDE3A, TMTC3, CCDC62, SPTBN4, SLC25A10, AXIN1, PLA2G4E, NCKAP1L, VGF, SNCA, MDM2, CSF2, TMEM119, TGFB3, PAK1, ATP1A2, TIMM9, RAP1A, GSC, GAB3, ARL6IP5, CLN3, SLC26A5, SLC39A14, GABARAPL1, YES1, BTG2, MRPL45, TLR7, IL1RAPL1, LCE1D, F5, USP9X, TBC1D4, NPM3, HIPK3, DZIP1L, P4HB, ISYNA1, SSH1, RFC3, PAX2, PRAP1, ERCC1, WDR62, PLA2G2F, EGR3, SLIT2, ROCK1, CADM1, MADD, MMP8, STX12, RNASE3, HDGFL3, ASPRV1, ARHGEF18, EDN1, IER3, SEPTIN7, ESR1, STIL, SPACA5, P2RY12, ISL1, UNC93B1, TMOD2, CLEC2A, DUT, KLRC4-KLRK1, ST3GAL1, CTBP2, CLPTM1, EPHB2, CCN1, SLX4, YBEY, BICRA, MED7, EPHB3, CALM1, MYPN, HSPH1, GRID1, PTCH2, PLAT, FAM20A, SLC37A2, P3H3, FBP1, LILRA2, STX1B, EXTL3, SLC36A2, RBBP8, CNOT6L, OR1E1, CMA1, SSTR5, APOE, ARHGAP11B, SDCBP, SLC1A1, CD86, SLC22A5, IFNG, PSMB4, ATG7, HDAC1, KCNB1, MAP9, IL2RA, KCNK1, XRCC6, DLG5, SETD2, MRAP, DCDC2, SYMPK, NPHS1, MT-CO2, PDE5A, CD28, DOCK5, NISCH, CLDN5, HIC1, IL36R, TRDN, CDC27, BNIP3, STX4, NPTN, CARD8, HTD2, KLF2, MEOX1, DFFA, GATA6, SCN8A, GCNT7, GH1, UCP2, RASSF5, ATP5F1A, LOX, FXR2, DCAF7, CEPT1, ZNRF3, CCR5, TBC1D20, NKX6-1, IL9, PRDM12, NCAM1, CD14, BCL9L, B4GALT6, DLGAP5, DNAJA1, TSSK4, CRY2, WDR7, P2RX3, BMP4, EDA2R, EML4, ULBP3, YBX1, LIMK2, WFS1, CD274, PPP3CB, PDK4, POM121L2, EHMT2, IGF1R, FAM20C, KRTAP19-6, NDUFB2, WNT5A, PAX6, HOXD13, CTU2, NDUFS3, IGF2, CXCL13, CDY1B, CDK2, NEUROD2, TSLP, STRC, FKBP1B, FOXO4, SERPINB3, HMCES, TNNT2, SOCS1, BIN1, ROBO4, CNOT10, ITGB8, TRIP4, GLDC, VAMP8, GHITM, PRKCZ, PLK1, TEX19, IL23R, HOGA1, HBA1, LIN28A, BACE1, RAB8A, RIMS1, SWAP70, CHRNE, SLC35F6, STAT5B, NRG2, CYP4F3, FFAR4, NAT10, ATP6V1F, DUSP22, CMTM6, PELO, EQTN, MCM5, CACNA2D2, ARHGEF5, SYT9, GCAT, KCNA5, TRAF6, ASAP3, SARS1, BCL3, SORBS1, SYVN1, LIMA1, ATP2B4, P4HA1, BBC3, DUSP7, LARGE1, CCL5, DMRT1, LAPTM5, CFAP44, UNC13B, CHD2, DYNAP, EPS8, CHRNA7, ZMYND10, IL27, MESP2, ARHGAP27, EED, CDH1, ATP7A, CNTN4, CEACAM1, SERPINA5, TSEN54, HLA-DRB4, LRRC38, NCK1, USP7, PPP1CB, PJA2, NOS1, SLC9A5, ADSS2, PTPRS, TRPM4, KCNT2, LGALS3, PMAIP1, CHST13, SEMA5A, FXN, DHFR, CBL, RNF217, SAMTOR, DHX9, SMARCA5, NOX4, MALT1, CTSK, BMAL1, CUL4B, YWHAE, DEFB4A, SLC9B1, LRP4, GAL3ST2, MPP1, LRRC8A, B4GALT7, CIAPIN1, OXTR, FUT2, NOTCH3, FSIP2, MYH8, PRKCH, PIK3CB, FANCD2, MAP2, INAVA, GRAMD4, HTR2B, TRIM13, CD33, TCAP, SMAD3, KIN, FGF2, SLC35B4, NRP2, TAPBP, GNS, ITGA1, P3H1, HPS4, MAPK14, HIF1A, DNAH3, CLN8, OR14J1, GHSR, ERBB2, KITLG, IP6K2, JAGN1, UBQLN2, RGCC, FGF1, CD27, SLC5A8, SLC5A1, CRHBP, APOBEC3H, CRYGC, COL6A5, MOGAT2, NOP2, EYA1, MAPRE1, CCNB1IP1, HDAC6, PPP1CA, LDLRAD4, NDUFA10, SLC38A9, CPT1C, HNRNPR, RSPH1, CCL26, TPR, SELENON, CUL5, IHH, HOXC9, PKN2, PAX5, KCTD16, HCN4, DDX3X, KDM3A, SMG7, TTK, FOSL1, HYAL1, CAMTA1, HACL2, RAC3, TTBK1, IL4, COP1, FBXO9, CR2, CAMK1D, SLC12A1, CYB5R2, CPB2, RAN, MCF2L, KIF18A, ERCC2, OR2B6, ETFBKMT, CYRIB, FERMT2, WNT9A, KCNJ5, LYN, MTOR, MANF, NAIP, CNTNAP2, XCL2, FUCA1, STAM, CIITA, LTF, NCOR1, ERLIN2, RAG2, KBTBD2, CALCOCO2, PTGER4, CYP7A1, FZD4, HAPLN1, CCL3L1, TERF2, CASP8, LDLR, RGPD1, SLC9A7, PLCG2, CC2D1B, NF1, GANAB, LEP, BMP7, GPR15LG, SERPINE1, ZGPAT, RBMY1A1, RNF169, KPNA7, NR2F6, RARB, C1GALT1, MICAL2, ARTN, CDON, CRK, DPYSL5, CHRNA4, RARS2, IL15, HOOK2, BTBD8, ATP6V0A2, KIFC3, PPFIA1, CUL4A, SYN3, H6PD, RPL5, ATP6V1C1, PIK3CG, TCL1A, BPNT2, NDUFS5, FOXP3, MYO9A, ATM, CCL21, SAE1, KCNE5, AVPR1A, TXNRD1, SLC6A1, IL23A, INSIG2, ATF5, BPIFC, TNFRSF1A, ATXN10, UBN1, RFC4, HSPA4, AGAP1, GHRL, PML, FAM107A, SKI, CDC26, SCT, HOXA13, HDAC11, SKP1, SLC25A11, PXDNL, TCTN3, ELK3, C1orf146, IFNL1, PINK1, TYMS, KIF5C, ZFPM1, ALKBH7, SDR9C7, FOXG1, GABRR3, SLC5A4, UQCRH, MLH1, PLK3, FIS1, WDR48, PPIL6, CDC42EP2, CDK5RAP3, SLC2A5, HNRNPK, CSTA, GNAO1, TENT5D, CLDN6, SECISBP2, OGT, ZDHHC21, CCN3, MLC1, ROPN1B, ELAVL1, MEIOSIN, PIGC, TOB1, KDR, RPS7, CDY2B, TMED2, EDEM3, SEMA7A, C1QB, HSP90AB1, PYCARD, FGFR3, FOXL2, RALGAPB, SDHD, CNOT7, PRSS1, DBNL, CORO1A, RNF5, FGA, METTL25B, DAPK3, OPN3, GABRA1, RAB11B, GPX2, MAVS, PZP, BAP1, RDH16, MERTK, HLA-DRB5, POC1B, E2F1, NACAD, CALCA, ATP1A3, CALHM5, NTMT2, DLG1, CBX1, TRPV4, ITPR2, ITGA3, SLC8A3, BPI, DUSP26, C5AR1, CCNT1, OLAH, CH25H, SDC4, PTPRZ1, TYW5, NCAPD2, MED27, SLC22A13, RYK, GALNTL5, KCNA2, EI24, RNF38, CTTN, MMP12, SLC24A1, DNAJC16, PCM1, FGD3, GRIN2B, CHI3L1, KCNMB2, CAPN1, PARD3, EBI3, S1PR3, CAPN3, UBQLN4, KAT5, CRIPTO, SOD1, DDIT4, HEXIM1, RPS26, NOTCH2, SLC15A3, LRFN2, CNTROB, SLC5A6, DSG1, SYT7, FSCN2, CHD3, ATP6V1A, GNA12, RIGI, IGFBP4, GPIHBP1, SESN2, KLF7, TSPY1, FGF13, KCNE4, SAG, MUTYH, GTPBP4, MYO5C, DAPK2, NUP98, HSPA1B, CCNB2, PAX8, SOCS3, SLC1A5, HES1, CSNK1E, SARNP, KRT1, CEP350, ATP6V1G2, NPY5R, CLIC3, QPCT, CATSPERE, SPTLC2, IL12A, TMBIM6, C16orf89, EXOSC10, SIK1, SPDL1, FAAH, CHRDL1, PGF, EFEMP1, CEP120, TP53, PTBP3, EXT2, FHDC1, HK2, MAPK3, PPP2R1A, CXCR6, INPP5B, STAU1, BTRC, TULP1, IL11
